Paper: PMC10212935
Source: Rummagene, which extracts columns of genes from supplementary tables. Genes are given as human symbols even where the study used another organism, and not in the table's order.

Column: 41598_2023_Article_35318.nxml--Gene_symbol
Caption: tool (https://www.disgenet.org/search) got used for the assessment of the gene-disease association for the top 1**5**  Gene-disease association (GDA) for breast carcinoma and 15 common upregulated hub genesAURKAAURKBCDC20CDC45CDCA5CDCA8CDK1KIF20AKIF2CMCM4MCM6MELKPCLAF (KIAA0101)PTTG1TTK
Genes (14): CDC20, AURKB, CDK1, TTK, CDC45, KIF2C, MCM4, AURKA, CDCA8, CDCA5, PTTG1, MELK, KIF20A, MCM6
